Paper: PMC11418117
Gene lists read by software from the paper's tables and supplementary files (Rummagene). Names were converted to human gene symbols, whatever the organism studied; row order is not kept.

Column: mmc1.pdf-1-ISG15
Genes (10): CD44, SOX2, NANOG, IFNB1, GAPDH, ALDH1A1, POU5F1, B2M, PTGS2, CCL5

Column: mmc1.pdf-2-Antibody
Genes (7): GAPDH, IRF3, USP18, ISG15, RIGI, IFIH1, UBA7
